Paper: PMC7682056
Gene lists read by software from the paper's tables and supplementary files (Rummagene). Names were converted to human gene symbols, whatever the organism studied; row order is not kept.

Column: 13046_2020_1779_MOESM1_ESM.docx-2-Gene
Caption: BlazeTaq™ SYBR Green qPCR Mix 2.0 (GeneCopoeia). The primer sequences are shown in Table S**3**  Additional file 1
Genes (7): CXCL1, DUSP5, FAS, GAPDH, LRIG3, SOCS1, STAM2
